Gene lists read by software from the paper's tables and supplementary files (Rummagene). Names were converted to human gene symbols, whatever the organism studied; row order is not kept.

Genes (1842): KL, LGALS9, GALNS, HLA-C, DUSP4, NKX3-2, SIRT1, PTPN11, PRKG1, CLEC11A, NCR3, MEOX1, BUB1B, POU4F1, IRAK1BP1, EDNRA, NPM1, MUC4, PPP2R5C, TWIST2, TP73, FGF8, TCL1A, PTGS2, NFKBIE, CASR, CTSB, THBS1, ULBP1, AIM2, TOLLIP, DLX4, ZEB2, BATF, TGFBR3, NOX4, NOS1, CYBA, RET, PRMT5, WWOX, HOXB3, FFAR4, KIT, SLPI, HOXA3, VDR, ORM1, CLEC4D, APOE, IL17D, SART1, LY96, RIPK3, ASCL2, IL33R, NODAL, CYLD, PLAT, ETS1, NFIA, EEF1D, CBX5, RNF31, PPP3CA, S100A6, CIDEC, CBX7, HMG20A, F13A1, OCLN, ANG, PRKCI, HRH1, ANGPT2, HTR7, TBX2, CHRM3, FOXC2, CASP1, TNF, NOTCH3, LTBP1, IFNA2, LAIR1, IL6ST, TLR2, GHRL, SNAI1, ARF6, TG, LCN2, SIT1, RASSF1, BMI1, HS6ST1, TLR8, BCO1, HEXIM1, GNAQ, ALDH1A1, PTMA, CRTAM, INSIG1, SLC12A3, PBX1, PPID, MAP3K3, OTUB1, IRF8, LBP, IRF7, GDF2, IL10, IL17C, IFNAR1, ADRA1B, ZMPSTE24, ZFP91, ARHGEF2, ADCYAP1, GPX4, PPP1CC, IL20, INHA, KEAP1, SND1, IKZF1, LGR4, HMGA1, PTCHD4, GRN, RANBP9, JAK3, MTPN, IFNA10, FASN, ALOX5, TRAF2, GPR32, SOCS6, IFNB1, IL6, IFI16, RNF111, PAX6, PTGS1, MSR1, CDX1, HNRNPAB, PARG, PRKCD, IL2, TAL1, TBX21, MTF1, CTNND1, LTB4R2, PIN1, CDK9, CRH, MMP9, TXK, RALA, RRP1B, AJUBA, IL21, RNASE1, MEFV, FTO, SP1, CSF3, NR1D2, GADD45A, CYBB, TICAM1, PLA2G2A, F3, RARB, PRKD2, PAX5, ARSA, ST8SIA4, S100P, STK38, DNMT3B, ETV4, HMGA2, TREM1, CXCL9, CCN5, TAF4B, LPAR1, ADAM8, ERBB3, KMT2D, TNK1, RNASEH2A, RABL6, PPIF, PROX1, SLC2A2, MCAM, TNFRSF1A, CD8A, ABCB4, GNAI3, CARD8, CCR1, THRB, MMP8, IFNA8, EGF, SMYD5, HS6ST2, NTN1, ALX1, MED13, VCL, PTPN12, SERPINH1, STUB1, TNFSF10, CASP8, TET2, ADORA3, SSTR5, CNR1, FOXC1, SNW1, LGALS3, MAPK9, DOCK8, RIGI, ATF2, HBB, FGF3, CISH, WDTC1, FCGR2B, S100A4, ID3, CNPY3, RXRA, PLAG1, CARM1, ADORA2B, LGALS1, IFNL3, RHOB, MMP3, ZFP64, ITGB3, ITGA4, PLA2G4A, CASZ1, HSF1, PPARGC1A, COPA, DYSF, NAAA, NPC2, MYCN, KCNA3, LILRB3, EID2, PRKAA2, FLT4, CIDEB, NRXN1, IL36RN, WNT1, CLEC10A, STX11, MED15, AKAP10, CCND1, HOXD10, S100B, PPP2R5B, EDN1, MYBPC3, BRAF, FOXG1, SLC6A3, COL18A1, C1QTNF12, MCPH1, KRT8, ADA, TLR4, MTA1, PTPRJ, HNRNPU, NR1H3, IL17B, STK40, TGIF1, CKS1B, MSC, TPSD1, MAP3K7, H2AZ1, MAPK7, TGFBR2, MAP3K1, HRG, SMAD2, CD80, KNG1, RBX1, CR1L, L1CAM, STK25, RAC1, GIT1, PIGR, ZNF423, PTK2, WNT5B, CES1, CYP27B1, LILRB4, SOX1, SIRT6, MEN1, TERT, SPON2, PLA2G2F, EHF, TNFSF14, RELB, FERMT3, PRTN3, FGR, RCAN1, DKK1, RCE1, MECOM, SERPINF1, OSMR, SMARCE1, ADRB2, PELP1, IRF2, CYP7A1, LAX1, GSTP1, ARID2, CDC20, GALNT1, NCOR2, AKAP12, JAK1, NCOA2, PRKAA1, PLIN1, LTF, IL12A, IGFBP3, UNC5B, PTGER4, SIGLEC1, HSPG2, PARP2, LAMC1, PRSS8, TCF3, MAPK14, CCL1, GMNN, JAG1, CAMP, SELP, GNRH1, CAPN1, ITGA3, DTNBP1, NPY1R, HNF4A, MAPK1, RDH10, RAD51C, PKM, SOX5, LIFR, SMARCB1, ARHGAP21, NEUROG1, GLIS2, DES, CHD4, LRP6, MYBL2, DCC, ZNF300, VCAN, EGR1, LAT2, RAC2, CLEC2D, UCN, LGALS3BP, PROS1, PAK1, ABCC1, LMNB1, LTA, PADI2, PTGER3, FOSL2, MAP2K1, CDKN2A, SELENOS, CXCL6, FCGR2A, CLIC4, MVP, PITX2, IL24, CDK5, LILRB1, CYP2C8, CACTIN, GREM1, SP3, IHH, SIGIRR, SMAD7, DEPTOR, CCR6, MOG, MET, ELN, LDB1, MYOC, SCD, FOXA2, CTSV, PLA2G2D, GATA2, SFRP1, TMEM119, NKX2-3, CD276, MEF2A, CD3E, CPE, SPR, GALNT6, INAVA, SLC16A3, ACVRL1, NQO1, NOS2, BTK, MAP2K4, ADORA2A, PSMB10, P2RX4, ADORA1, FST, CXCL12, IGF1R, CYP11B2, SOX11, ANP32A, ICAM1, EZH2, VTCN1, CD40LG, EPHB4, IFNLR1, EFEMP2, HOXA9, RYR2, SFRP5, SCX, CCL2, NCR2, BTNL2, TXN, CLDN4, BCAT2, PRKCQ, PIP5K1B, HDAC2, NCOA1, ASAH1, HOXD11, NRIP1, YBX1, FAS, RAPGEF4, BCL6, ID2, BIRC2, INSR, POU2AF1, NDUFA13, SULT1E1, MMP13, CD34, UCN2, KLF5, AVP, PPP2CA, NDST2, ELF4, ECSIT, ATM, NQO2, APOA1, AGPAT2, BAG4, TIRAP, FOXO1, RPS6KA5, PKP2, SELE, A4GALT, APP, KDM2B, PILRB, STAT3, HRAS, IFNA16, NGF, PLCL2, EPHB6, GNA15, MAP3K4, KDR, GRK2, TAF1, ITGAM, GNA14, APC, CEBPE, YAP1, FGF21, CDC42, MAP2K3, RNF122, MTA3, PRKCE, ORMDL3, HOXA1, TFAP2C, EIF2AK1, CAV1, CCL5, WNT2, MITF, RAPGEF3, ZMYND10, ENTPD5, GNAS, PLCL1, SERPING1, MBD1, CREB1, CD86, HTT, CLDN7, E2F8, CTLA4, CD5L, ARID4A, DTX1, NOTCH1, OTX2, PDCD1LG2, ITIH1, CDK1, ITGAV, GSK3B, IDH2, PKIA, CALCA, HAS1, NR3C1, OGT, RBL1, NRP1, IFNE, FLI1, ENG, PDGFB, AGO4, NAMPT, PLCE1, FTH1, KCNMA1, ACKR3, S100A7, KLF15, CTNNB1, RB1CC1, GFAP, REST, CPEB1, RXRB, PCK1, DNMT3A, PIK3R1, CASP6, PPARA, OMA1, KCNE3, STAB1, SARM1, PFKFB3, RUBCN, COL4A3, PLTP, BARD1, DEF6, TBR1, EED, DKK3, MEOX2, ITGA5, NFIC, RPS6KA3, PDLIM1, TAC1, ABL1, ATF4, FOXM1, KAT6A, IFNGR1, TRAT1, CD28, HGF, HPSE, CRHR2, TNFRSF4, PDGFA, ZC3HAV1, GIP, PDPK1, CXCL10, TRIM21, RAB23, THRSP, NFATC4, TSPAN33, BRD7, ANXA1, HDC, CTSZ, CD40, CBX8, MAPK12, NR3C2, PHF21A, IFIT2, TAF4, CASP10, IL20RA, IKBKG, DCN, CLEC1B, WNT7A, PTH, SMO, HOXB7, MECP2, CD5, H3C6, CHRNA1, GDF9, CPB2, SLAMF1, NPC1, ATN1, LTB4R, RIPK1, HOXB5, FASLG, HDAC1, FAT1, CXCR4, USF2, ITGA6, MC4R, PTGER1, ADAM15, GLI2, HAS2, INHBB, CCL18, BCL2A1, EEF1A2, NDRG1, CMA1, OSR2, CTR9, FKBP8, KLK5, CD36, NFKB2, CBL, NCOR1, MN1, PILRA, RPTOR, VIPR1, SMAD4, PDGFRA, NR4A2, DSP, SLC16A2, SPRY1, PTN, FGF10, PALS1, NOD1, CEBPD, CD38, TNFRSF13C, GLI3, PPP3CB, BPI, CD24, KLF4, ACTB, HSD17B4, PRMT2, BRD4, PRKACA, HBEGF, TLR6, MOGAT1, HSP90AA1, HNRNPA2B1, F2RL1, SNAI2, IGF2BP1, CREBBP, DERL1, CD209, OGG1, LTBR, OSCAR, TCF7L2, IFNA14, PLSCR3, LPL, IL12RB2, MACROH2A1, DDOST, BECN1, DAPK1, HOXA10, GNLY, TNFSF18, INPP5D, CCDC3, F2, ELOVL5, NFIX, HDAC11, IL23A, TGFB2, PLCG2, CHGA, ERBB2, LILRA2, SLIT2, MSTN, ERCC4, DHX15, JUNB, PROCR, MYOCD, TPP2, POSTN, CX3CL1, CGA, REL, GLI1, MMP7, AIMP1, LRAT, IL1RAP, RXRG, CXCL3, NFYB, PRF1, CCR5, EFNA4, STAT5B, OXTR, SOD1, MYC, PURA, MAPT, CSNK2A2, NR4A3, SERPINA12, MEF2C, MESP2, GCA, ESR2, SATB1, PTHLH, SPARC, GPR34, FGA, IRAK2, PIK3CA, TCF4, DNASE2, GRHL2, MAVS, PTEN, PIAS3, ILK, PTAFR, ARID4B, CDK8, IL36B, TBXT, MAML1, SRF, IL7, PDCD1, ZBTB20, CFB, BCL2L11, PNPLA2, SRSF2, CSF2, BMPR2, LASP1, CDK4, CBR1, NFE2L2, SHC1, LIPG, NR1H2, NTF3, IL1R2, MAPKAPK2, HCAR2, ENTPD1, RAF1, TBX5, CEBPA, CD180, TCF12, DHCR7, OLR1, EGLN1, TNFRSF18, TCIRG1, ANXA2, OSTM1, SMAD3, ADCY7, ADAM10, IL1B, ELMO1, RIPK2, TEAD2, ACLY, MUC1, CLASP2, FGFR3, IFNK, GNB2, AHI1, NOD2, VEGFD, TCF7, SP7, PHF1, FBXO42, NELFA, PDX1, E2F1, LDLR, SKI, CCNE1, GATA1, IFNA17, GHSR, MAP3K8, SRA1, WNT5A, EWSR1, NEUROD1, REN, NFIB, SENP6, HDGF, PDLIM2, FYB1, PIK3CG, FABP5, PTGES, IL27RA, FN1, THPO, TIA1, PPARD, MAPK8, ENPP2, CLEC7A, MST1, NCR1, PHLDA1, COLQ, NFATC1, TP63, IL1A, PIAS2, PLA2G1B, ORAI1, WWTR1, HMGB1, MAP2K7, TRAF5, PDIA3, SAA1, PDE5A, PLIN2, FGF16, GJA1, NELFE, FZD8, IL36R, ATG7, MAPK13, PARP1, PECAM1, CD8B, TFAP2A, NFKBIA, GATA3, IL1R1, IRAK4, S100A9, PRDM1, TNFRSF9, FSTL1, GPC1, PMP22, NFKB1, ANXA7, TLR1, TRIM38, PSEN2, NKX3-1, FOS, AGER, IL13RA2, PRDM16, PIM3, IRF6, SPIB, SH3RF1, POU2F2, EFNA2, TLR10, PPT1, RBL2, INHBA, CCN1, E2F2, TLR7, CNOT3, ADM2, COMMD3-BMI1, FANCC, PPARG, ABCD2, KLK8, SHH, USF1, HSPD1, ATF3, FBLN5, FNDC5, LEO1, IL4, GNB1, CNR2, SAMSN1, CSK, BDNF, CD44, C3AR1, LEP, PTH1R, PTPN1, EIF4G1, VIP, NFATC2, ADAMTS5, ANPEP, HNRNPK, SIX5, LY6E, RNASE2, TNFRSF12A, LTB, KDM6B, NLRX1, CXCL16, TAC4, PPP2R2A, HOXC6, ABCA1, NFIL3, GAB1, DYRK1A, RNASEL, BST2, MZF1, FGF19, CXCL1, FERMT2, RAB10, CLU, GH1, COL17A1, CHRNA7, IL33, TNFRSF11B, FUT7, CNDP2, ADAMTS12, STK11, KDM4C, SELPLG, ASCL1, ATP7B, RAB7B, VAV1, IL26, EGR2, IL37, AFAP1L2, PDK4, C3, NPY, IL10RA, CDC73, ARNT, PLP1, FLT3, CCL19, KRAS, HOXC11, PLEC, SUV39H1, RGCC, PDCD4, ENPP1, HIF1A, PKD1, RASGRP4, RIOX1, ADAM17, TSLP, HDAC9, ITGA2, ING2, PDE4B, PTGDR, NACA, IGFBP5, THBS4, F7, TSC22D1, MKX, KLK6, HOXB9, DICER1, CXCL5, BID, SMPD2, BIRC5, FOXP3, PSEN1, IRS2, CD300LD, PRKAB1, CDH1, RCOR1, ZBTB7B, STAT2, ACTN4, COL2A1, SRSF3, RALBP1, UCP2, FBXW7, RPSA, HAVCR2, HNF1B, PLAU, DDT, GALP, LPIN1, IL12B, CPXM1, CORT, AMELX, CLEC4G, IL17RA, ARRB1, LRP2, ANKRD42, NPR1, STAT6, SGPP1, TLR9, GABBR1, CYP4F2, SCARB1, SOX4, NFYC, CD19, FABP4, IRF5, TGFA, OSTF1, AR, CEBPB, CDK5R1, TNFRSF1B, ERC1, TIPE2, CNTFR, KAT2B, SOX17, ECM1, VEGFA, LRP1, LIN9, CTSK, PTGER2, MUC2, CD14, CD151, RC3H1, BCO2, DSPP, IRF3, SAFB, COCH, FGF2, FFAR3, IL5, GNAI2, SOCS1, SUMO1, H2AX, ASCC1, MEIS1, CRHR1, EPHA4, RETN, GSK3A, IL2RA, HSP90B1, MGLL, IL15, JUND, NCF1, NUCB2, GPBP1, PRMT7, SHOX2, PCYT1A, RARRES2, HMOX1, AKR1B1, AKT2, SNCA, IL4I1, TYROBP, ZNF217, TP53, XDH, MLX, HSPB1, JUN, GNPAT, FMR1, MERTK, C5AR2, CD200, NELFCD, ATP6AP2, IKBKE, MC1R, FOXO4, SMURF2, DNMT1, ETS2, IFNL1, SOX3, IFNA21, CSF1R, NPY2R, ITGAX, VEGFC, IFNG, DPP4, NCOA3, SERPINE2, NPLOC4, SERPINA1, ALDH1A2, CXCR3, PRKCB, ACP5, TMBIM1, TREM2, BCOR, PELI1, GHR, HSD11B1, CD274, ZNF451, RELA, BMX, KLK4, CASP4, TRIB3, STAT5A, THBD, TYRO3, APCS, VHL, GSTA4, IRS1, EGFR, BAX, TGFBR1, FLCN, CBFB, ALK, CLEC6A, NOS3, BSG, PTCH1, RUNX3, IDO1, PAX3, MTDH, IDH1, TNFRSF14, UFD1, C1QA, NFKBID, IL10RB, BMP4, HOXC8, SMOC2, WNT3, IGF1, PGF, P2RY2, CHI3L1, SBDS, OSM, DGKZ, E2F7, RYK, HDAC4, ANGPTL2, HINT2, LIF, LAT, ERBB4, CCL3L3, ZFPM1, STK3, MGP, SCIMP, AGO3, EPO, ACE2, S1PR2, PLAA, EEF1A1, MALT1, PROKR1, SWAP70, ACACB, EFNB2, TGM2, DMD, BGN, TMSB4X, GPR84, POMC, INS, NRG1, PDK2, C5, CD70, NOX5, CRIP2, FAM3B, CTBP1, TGFB1, ACTL6A, RORA, IL6R, IL17A, PRKD1, FGG, TRAF3, RYR3, STAT1, DUSP1, PF4, IRF9, PRNP, EFNA5, CARD9, LIMA1, CTSE, PGR, CREB3L1, CHUK, EZR, SPDEF, LYZ, IFNL2, BARX2, LIPE, CEACAM1, CD47, ASH2L, NT5E, SPP1, IL13, ADRA1A, TXN2, BCL2L1, CSF3R, ABCA4, CD300LF, S100A8, EFNA3, ESR1, GAS6, CXCL11, ISL1, SPHK2, GAS7, CCN2, BACH2, BRD2, FYN, TNFSF11, TGFB3, NUPR1, SELL, MARCO, C5AR1, RARA, CAT, FKBP4, CXCR2, CD69, BNIP3L, IGF2, NTRK2, DACH1, TIGIT, TNFSF12, TLR5, S1PR3, CRP, B3GNT2, TRPV1, BCL2, RAG2, EP400, NDFIP1, FGF7, BTBD7, FLII, ETV1, CX3CR1, IFNA6, NRAS, MMP14, EBF1, KDM5B, ERVW-1, LEPR, SIRT4, COL6A1, VGLL3, ANXA6, RBPJ, FOXO3, PTX3, PLA2G10, IL1RAPL1, LPAR2, HMG20B, LRPAP1, TICAM2, MAPK10, CCK, MMP1, CD163, TRAIP, HSPA5, PAX9, MBD2, ATP8A2, LAMA5, AGT, LECT2, RGS10, TBP, LGALS8, H3C14, MAF, OPRM1, IL19, SMAD1, RHO, ITGBL1, TWIST1, SOX2, RLIM, SERPINA3, FBLN2, ID4, ABCD1, MDM2, PTP4A3, VTN, TIMP1, CD9, ZNF91, OGA, PCSK1, E2F4, FLT3LG, IL7R, PLG, EPAS1, FBXO32, SMAD6, ITK, TOB1, CSF1, GJC1, IL11, S100A10, CD4, POPDC2, TFAP4, NET1, COL9A1, HAND2, KDM1A, JAG2, FES, IRF1, CHADL, AIF1, BSCL2, MYD88, ZBTB16, TRIM24, TRA, LEF1, PLAUR, TNFSF13B, ERG, TACR1, EREG, NOX1, CCR2, F2R, IFNA4, SLA2, SERPINE1, BMP2, SIRPA, JAK2, PROC, ANKH, TAB1, PPARGC1B, PEBP1, CREM, HSD11B2, USP4, RPA1, HPX, ADIPOQ, XIAP, ABCG1, TFF3, E2F3, CACNA1A, FOXP1, ITGB2, PAK2, DGCR8, SOX8, FSHR, TOP2B, EGR3, NUDT2, NTF4, YY1, CSTB, UBE2D1, PTPN6, IL18, FBN1, BCL3, CKS2, PROK1, MRTFA, IL18BP, SH3KBP1, PELI2, MAP2K5, WWP2, PNPT1, MAPK3, SOD2, SPN, THRA, TNC, FCER1G, BMPR1A, MADD, MED1, LPAR3, CTSS, ZBTB32, IL18R1, RHOJ, KLRD1, EP300, QKI, NEDD9, GATA4, FGFR1, FCGR1A, IL25, FHL2, SFTPA1, CUX1, TNFRSF6B, STING1, DDR1, P2RX7, CCL11, PTPRC, BTC, NR1H4, ZNF202, PRLH, IGFBP2, STAP2, ARNT2, CDH4, SLC7A11, LITAF, HTATIP2, SGK1, IFNA5, CD2, AREG, TF, LYN, ITPRID2, IL36G, HDAC3, SASH1, NMU, DLC1, MARK2, ARHGDIG, IL3, GPER1, MIA, HIC1, SFTPD, PAEP, ARTN, TNFSF15, LMNA, ETV5, ARID5A, CALR, SFRP4, MEF2D, NLRC3, NCOA4, ELANE, NFKBIB, RSPO3, FGF1, P2RY1, PYCARD, NXF1, ZEB1, IL18RAP, CAPN3, IL36A, KMT2A, PTPN22, SREBF1, LCK, PON1, LUM, SCGB1A1, LHX2, TSC2, BRCA1, RUNX1, ATG16L1, LOXL2, ADRA1D, ITGB6, ITGB4, BMP6, ITGB1, PDE3B, CMKLR1, ATP6V0A2, DOK1, C1QTNF1, PRKCA, MIF, NOG, MTOR, NEK6, CASP3, CD46, NKX2-1, TRADD, SCGB3A2, KLF6, IL1RN, ATIC, CCDC134, IFNA7, WNT3A, EFNA1, STAG2, BMPR1B, HRH3, S1PR1, BRMS1, RORC, TNFRSF8, TNNI3, BTG2, PBRM1, PPRC1, NR4A1, ABCC8, DNM2, CIP2A, CRBN, CTSC, CSRP3, SMARCA4, SMARCD3, RETNLB, ZBED6, GAB2, HOXA2, MSI2, RHOA, EOMES, VEGFB, HYAL1, MGAT3, ITGAL, TLR3, UXT, HOXA7, CD300C, ROBO3, SOCS3, AHSG, NFAT5, IRAK1, CBFA2T3, TRPV4, CDKN1A, TASP1, SPHK1, WNT10B, RB1, NCSTN, NFYA, ITGA1, NLRP3, CYP2E1, SRC, CDX2, LSM1, EIF2AK4, TBK1, SPI1, MAP3K14, MEP1A, CRY2, AHR, SH3BP2, TIMP3, RPS6KA4, SNX17, WT1, ELF3, CXCL8, APEX1, SCUBE3, ADGRF5, PAX7, FGFR2, FOSB, ID1, MMP12, SAV1, PLAAT3, TPM3, FOXL2, SYK, ELF1, GDNF, POU5F1, KRT17, PODXL, ADM, ALB, KCNK9, SUCO, MYOD1, MESP1, IFIH1, SEMA7A, PDLIM7, HIVEP3, SMARCA2, MAP3K10, ACOD1, AGTR1, IL15RA, DNAJB6, FPR2, CTNNAL1, NGFR, TSC22D3, SLC2A1, PLA2G5, BBS12, SMPD1, NF2, CCL3, CRY1, CCL4, LCP2, NFATC3, ICOS, RUNX2, ATF6, AZU1, ARL5B, TRB, STAR, KITLG, HOXA5, STAT4, ADRB3, SIM1, IRF4, TNFAIP3, ELAVL1, AKT1, SDCBP, EPHB1, CD81, HLX, ZFP36, SOX9, DIABLO, TNFRSF13B, FOXA1, IFNW1, HDAC6, BMP7, NLRP12, MAP2K6, SRSF1, MFAP2, HOXD3, TNIP3, MYB, ARRB2, NMNAT1, ROR1, NCF4, RARG, TXNIP, ZNF24, CXCL2, IL27, PML, DMP1, ESRRA, RAG1, TFRC, TRPS1, DHX9, AXL, SCARB2, KLF2, IKBKB, TMPO, UBE3A, BCL10, DOK2, CAMK4, FOSL1, TMEM9B, PRL, IL32
Column: 41467_2023_36350_MOESM13_ESM.xlsx-Sheet0-2000-2018_QIAGEN_All_rights_reserved
Caption: IL-1β, TNF, IL-6, TGF-β, IFN-γ in the ischaemic core 28 days post-NSTEMI (Supplementary Data **10**)  Supplementary Data 10.xlsx

Genes (70): IL10, LOX, SPHK1, SLC16A3, LOXL2, SCG2, CDH1, CD44, BRCA1, ADIPOQ, PTGIS, ABCB1, KRT18, SFRP1, MUC1, CLDN1, FSCN1, SULF1, LGALS1, ALOX5AP, PROM1, CCR5, CD24, RORC, TGFB2, IL6, TMEM45A, NR4A1, IL1A, CXCL8, ITGB2, BIRC5, PLAUR, LEP, MMP2, IL1B, NOX4, CORO1A, ITGB3, AURKA, PTGS2, IRS2, TNFRSF11B, SERPINE1, TNF, CDCP1, SOX9, APOE, TLR2, ATP2A2, PLOD2, HIF1A, PLAC8, BGN, TGFB3, FZD2, MMP9, SLC2A4, ABCC8, CXCR4, IGFBP2, CEMIP, ENO2, PGF, NTRK2, IGF1, SNAI1, HIF3A, MAFF, FN1
Column: 41467_2023_36350_MOESM12_ESM.xls-Sheet0-2000-2018_QIAGEN_All_rights_reserved; 41467_2023_36350_MOESM12_ESM.xls-Sheet0-Unnamed_3
Caption: in the d7 post-NSTEMI group, including Hypoxia-inducible Factor (HIF1α), Endothelial NOS (eNOS), and Interleukin-6, −**9**  Supplementary Data 9.xlsx

Genes (108): MAFF, CD274, FZD2, CXCR4, BCL2, AURKA, ITGB2, EREG, TLR6, AXL, NOS2, FN1, IL1A, NRN1, TGFB3, PGF, LOXL2, CD24, MMP1, IRS2, CTPS1, VIM, IGFBP2, HSPB1, EDN1, PDK1, PTGIS, SLC16A3, ALDOC, TRIM66, ANKRD37, TBX5, SERPINE1, CORO1A, CCR7, FSCN1, SOX9, PTGS2, BRCA1, FLT1, ITGA2B, TAF9B, IGFBP5, HIF3A, IL10, THBS1, TNF, HMOX1, PFKFB3, NR4A1, EPAS1, AQP9, HIF1A, CDCP1, P4HA2, FHL3, AQP4, MUC1, MMP9, IL1B, CLDN1, ITGAV, TLR2, LGALS1, ACTA2, ENO1, TGFB2, EPOR, CSF1, LDHA, ALOX5AP, FAM162A, TNFRSF11B, VEGFA, PLAUR, SULF1, PROM1, ABCB1, CEMIP, SESN2, IL6, ASNS, CD44, MMP2, LOX, PLAC8, SPHK1, PLOD2, IGF1, BIRC5, BGN, SOCS3, MMP13, KRT18, SNAI1, CCR5, APOE, ITGB3, ENO2, NOX4, FOS, NDRG1, CXCL8, TMEM45A, TNFAIP2, ATP5PF, SFRP1, TMPRSS6
Column: 41467_2023_36350_MOESM11_ESM.xls-Sheet0-2000-2018_QIAGEN_All_rights_reserved; 41467_2023_36350_MOESM11_ESM.xls-Sheet0-Unnamed_3
Caption: DEG data derived from infarcted tissues on d7 and d2**8**  Supplementary Data 8.xlsx

Paper: PMC9945840
